Gene lists read by software from the paper's tables and supplementary files (Rummagene). Names were converted to human gene symbols, whatever the organism studied; row order is not kept.

Genes (26): IL6, IL10, CD163, ATF3, PTGES, CCL20, CCL4, MMP1, EDARADD, CLEC4E, CCL24, BCL3, CSF2, HCAR2, KLRG2, NFATC1, LRRC4, IRF4, IL1RN, CLEC2L, GAPDH, PIK3CG, TNIP3, IL12B, IRAK2, ADORA3
Column: 13071_2019_3441_MOESM1_ESM.docx-0-Gene
Caption: was extracted with chloroform, and RNA concentration was determined using a DeNovix spectrophotometer DS **1**  Additional file 1: Table S1. Primers used for real-time PCR

Paper: PMC6482558
